Paper: PMC4536593 (part 1 of 2)
Source: Rummagene, which extracts columns of genes from supplementary tables. Genes are given as human symbols even where the study used another organism, and not in the table's order.

Column: 12864_2015_1709_MOESM9_ESM.xlsx-Table_S23-Table_S23_Normalized_read_counts_for_1_402_genes_in_51_Mouse_Genome_Informatics_MGI_Gene_Ontology_categories_GSEA_in_Table_S24
Genes (714): ABAT ABHD6 ABL1 ABL2 ACHE ACTR3 ADCYAP1 ADGRG1 ADGRL1 ADIPOQ ADNP ADORA1 ADORA2A ADRA1A ADRB1 ADRB2 AGRN AGT AGTPBP1 AKAP5 AKT1 AKT2 ALDH5A1 ALDH9A1 ALS2 AMIGO1 AMPH ANAPC2 ANXA1 ANXA2 AP3B1 AP3B2 AP3D1 AP3M1 AP3M2 AP3S1 AP3S2 APOE APP ARF1 ARHGAP4 ARHGEF15 ARL13B ARRB2 ARX ASIC1 ASIC2 ASPNAT ATAD1 ATG7 ATP1A2 ATP7A ATXN1 BARHL2 BCHE BCL11A BDNF BHLHE22 BLOC1S1 BLOC1S2 BLOC1S3 BLOC1S4 BLOC1S5 BLOC1S6 BMP2 BMP4 BMPR2 BRAF BRSK1 BTBD3 BTBD9 C2CD5 CACFD1 CACNA1A CACNA1B CACNA1F CACNB4 CADM1 CADPS CADPS2 CAMK2A CAMK2B CANX CAPRIN1 CAPRIN2 CBLN1 CBLN2 CCDC141 CCKBR CCL2 CCR5 CD24 CD38 CDC20 CDH1 CDH11 CDH2 CDH4 CDH8 CDK5 CDK5R1 CDK5R2 CDKL3 CDKL5 CELF4 CELF6 CELSR1 CELSR2 CELSR3 CEP120 CHAT CHD5 CHRM3 CHRNA10 CHRNA3 CHRNA4 CHRNA7 CHRNB1 CHRNB2 CIT CLN3 CLN8 CLSTN3 CLTRN CNIH2 CNIH3 CNR1 CNR2 CNTF CNTN2 CNTNAP4 COBL COLQ COMT CORO1A CPEB1 CPLX1 CPLX2 CPLX3 CPLX4 CRH CRHBP CRHR1 CRIPT CRTAC1 CTNNA2 CTNNB1 CTTN CUL7 CUX1 CUX2 CX3CL1 CX3CR1 CXCL12 CXCR4 CYFIP1 DAB1 DAB2IP DACT1 DAG1 DAGLA DAGLB DBH DBI DBNL DCC DCDC2 DCLK1 DCT DCX DDC DENND1A DICER1 DISC1 DIXDC1 DLG1 DLG4 DLX1 DLX2 DMPK DMRTA2 DNM3 DOC2B DOCK7 DRAXIN DRD1 DRD2 DRD3 DRD4 DRD5 DSCAM DTNBP1 DVL1 EDN3 EFNA1 EGFR EGR1 EGR2 EIF2AK3 EMX1 EMX2 EOMES EP300 EPHA3 EPHA4 EPHA5 EPHB1 EPHB2 EPHB3 ERBB4 FABP7 FARP1 FAT3 FBLN5 FBXO45 FBXW8 FEZF2 FGF13 FGF8 FGFR1 FGFR2 FGFR3 FIG4 FMN1 FN1 FOXB1 FOXD1 FOXD2 FOXD4 FOXE1 FOXG1 FOXH1 FSHR FXN FYN FZD3 GABBR1 GABRA1 GABRA2 GABRA6 GABRB2 GABRB3 GABRG2 GAD1 GAD2 GBX2 GDNF GDPD5 GFAP GHRL GHSR GIP GJA10 GLI2 GLI3 GLRA1 GLRB GLUL GNAI1 GNAI2 GNPAT GORASP1 GPHN GPM6A GPM6B GPRASP3 GRIA1 GRIA2 GRIA3 GRIA4 GRID1 GRID2 GRID2IP GRIK1 GRIK2 GRIK3 GRIK4 GRIK5 GRIN1 GRIN2A GRIN2B GRIN2C GRIN2D GRIN3A GRIN3B GRM1 GRM2 GRM3 GRM4 GRM5 GRM6 GRM7 GRM8 GRN GSK3B GSX2 HAP1 HAPLN2 HAS1 HAS2 HAS3 HCRT HES5 HGF HHEX HMGA2 HNMT HOOK3 HPRT1 HRAS HRH3 HTR1A HTR1B HTR2A HTR2C HTR6 HTR7 ICA1 ID4 IFNG IGSF9B IHH IL1RAPL1 ILK ISLR2 IST1 ITGA3 ITGB1 ITPKA ITPR3 JPH3 KCNC3 KCNC4 KCNJ10 KCNK6 KCNN2 KCNQ4 KDR KEL KIDINS220 KIF5B KISS1 KISS1R KIT KLF7 KLK8 KNDC1 KRAS LAMA2 LAMB1 LAMB2 LGI1 LHX2 LHX5 LHX6 LIMK1 LIN7A LIN7B LIN7C LMTK1 LOX LPAR3 LRP4 LRP6 LRP8 LRRC4B LRRK2 LRRTM1 LRRTM2 LRRTM4 LYNX1 LZTS1 MAOA MAOB MAP1B MAP6 MAP6D1 MAPK8IP2 MAPT MBOAT7 MDGA1 MECP2 MEF2A MEGF8 MET MFAP4 MGLL MINK1 MMP9 MTMR2 MTOR MUSK MYCBP2 MYH11 MYLK2 MYO6 MYRF NAALAD2 NAPA NAPB NCAM1 NCDN NCMAP NCOR1 NCOR2 NCS1 NDEL1 NDN NECTIN1 NEDD4 NEFL NEFM NETO1 NETO2 NEUROD2 NEUROG3 NF1 NFIB NGEF NGF NGFR NKX2-1 NKX6-1 NLGN1 NLGN2 NLGN3 NMU NOS1 NOTCH1 NPFF NPS NPTX1 NPY2R NPY5R NR1I4 NR2E1 NR2F1 NR3C1 NR4A2 NRG1 NRP1 NRP2 NRXN1 NRXN2 NRXN3 NSMF NTN1 NTRK1 NTRK2 NTRK3 NUMB NUMBL OLIG2 OMG OPHN1 OPRM1 OTOF OXT OXTR P2RX1 P2RX4 P2RX7 PACSIN1 PAFAH1B1 PAIP2 PAK3 PALM PARD3 PARK7 PAX6 PCDHB16 PCLO PCM1 PDE1B PDLIM5 PEBP1 PEX13 PEX5 PFN2 PIAS2 PICALM PICK1 PINK1 PLA2G4A PLA2G6 PLAT PLCL1 PLCL2 PLK2 PLXNA3 PLXNA4 PLXND1 PMCH PNKD POFUT3 POU3F2 POU3F3 POU4F2 POU4F3 PPFIA3 PPP3CA PPT1 PQBP1 PRDM8 PREX2 PRIMA1 PRKACA PRKCA PRKCE PRKCZ PRKN PSEN1 PTEN PTGS2 PTK2 PTK2B PTPRD PTPRF RAB11A RAB17 RAB3A RAB3B RAB5A RAB8A RAC1 RAP1A RAP1B RAP2A RAPGEF2 RAPGEF4 RAPH1 RAPSN RARA RARB RARG RASD2 RASGRF1 RBFOX2 RELN RETN RGS14 RHOA RIC3 RIMS1 RIMS2 RIMS3 RIMS4 RIN1 RND2 RNF10 RNF6 ROBO1 ROBO3 ROCK2 RTN4 RXRA RXRB RXRG RYK S100B S1PR2 SARM1 SCN1B SCRIB SDC2 SEMA3A SEMA3F SEMA4D SEMA5A SEMA7A SERPINE2 SEZ6 SEZ6L SEZ6L2 SGK1 SH3GL2 SHANK1 SHANK2 SHANK3 SHC3 SHH SHISA9 SIPA1L1 SIRT2 SIX1 SIX3 SIX4 SKOR2 SLAMF1 SLC11A2 SLC17A6 SLC17A7 SLC18A1 SLC18A2 SLC1A3 SLC22A3 SLC24A2 SLC29A1 SLC30A1 SLC44A4 SLC5A7 SLC6A1 SLC6A4 SLC6A5 SLC9A6 SLIT1 SLIT2 SLIT3 SLITRK5 SLITRK6 SMO SNAP25 SNAP47 SNAP91 SNAPIN SNCA SNCAIP SNCG SORCS3 SOX9 SPART SPHK1 SPTBN2 SPTBN4 SRCIN1 SRF SRGAP2 SRPX2 SS18L1 STAR STON2 STX12 STX1A STX3 STX4 STX7 STXBP1 SYDE1 SYN1 SYN2 SYN3 SYNDIG1 SYNE1 SYNGAP1 SYNGR1 SYNJ1 SYP SYT1 SYT3 SYT4 SZT2 TAC1 TACC1 TACC2 TACC3 TACR1 TACR2 TAL2 TANC1 TBC1D4 TCF7L2 TCTN1 TENM4 TG TGFB1 TH THBS2 THSD4 TLX2 TMEM106B TNF TNFRSF12A TNFRSF21 TNIK TNR TNXB TOMT TOR1A TRIM9 TRPV2 TSKU TTL TWF2 UBE2V2 UCHL1 UCN ULK1 UNC13A UNC13B UNC5A UNC5B UNC5C UNC5D USP46 USP9X UTS2 VAMP1 VAMP2 VAMP3 VAMP5 VCL VEGFA VGF WASF3 WNT3 WNT3A WNT5A WNT7A WNT7B XBP1 XK YWHAH ZDHHC15 ZEB2

Column: 12864_2015_1709_MOESM11_ESM.xlsx-LookUpTool-LOOKUP_AND_PLOTTING_TOOL_FOR_SCREENING_THE_NORMALIZED_COUNTS_IN_THIS_DATABASE
Genes (25): BRAF CADPS CADPS2 CPLX1 CPLX2 CPLX3 GRIK5 LRRK2 NAPA NLGN1 OTOF P2RX7 PCLO PFN2 PSEN1 RAB3A RAB5A RAP1A RAP1B RIMS1 RIMS2 RIMS3 RIMS4 SCRIB SNAPIN

Column: 12864_2015_1709_MOESM10_ESM.xlsx-Calcium_Binding_EF_Hand-Calcium_binding_and_EF_hand_proteins
Genes (242): ACTN1 ACTN2 ACTN4 AIF1 AIF1L ANKEF1 ANXA1 ANXA10 ANXA11 ANXA13 ANXA2 ANXA3 ANXA4 ANXA5 ANXA6 ANXA7 ANXA8 ANXA8L1 ANXA9 CABP1 CABP2 CABP4 CABP5 CABP7 CACNA1B CACNA1E CALB1 CALB2 CALM1 CALM2 CALM3 CALML3 CALML4 CALML5 CALML6 CALN1 CALU CAPN1 CAPN11 CAPN12 CAPN14 CAPN15 CAPN2 CAPN3 CAPN5 CAPN6 CAPN7 CAPN8 CAPN9 CAPNS1 CAPNS2 CAPS CAPS2 CAPSL CETN1 CETN2 CETN3 CGREF1 CHP1 CHP2 CIB1 CIB2 CIB3 CIB4 CLXN CRACR2A CRACR2B CRNN DGKA DGKB DGKG DNAH7 DRC8 DST DUOX1 DUOX2 EFCAB10 EFCAB11 EFCAB12 EFCAB13 EFCAB14 EFCAB3 EFCAB5 EFCAB6 EFCAB7 EFCAB8 EFCAB9 EFCC1 EFHB EFHC1 EFHC2 EFHD1 EFHD2 EHD1 EHD2 EHD3 EHD4 ENG EPS15 EPS15L1 FKBP10 FKBP14 FKBP7 FKBP9 FLG FLG2 FSTL1 FSTL4 FSTL5 GCA GNPTAB GPD2 GUCA1A GUCA1B GUCA1C HPCA HPCAL1 HPCAL4 HRNR ITSN1 ITSN2 KCNIP1 KCNIP2 KCNIP3 KCNIP4 LCP1 LETM1 LETM2 LPCAT1 LPCAT2 MACF1 MCC MCFD2 MICU1 MICU2 MICU3 MYL1 MYL10 MYL11 MYL12A MYL12B MYL2 MYL3 MYL4 MYL5 MYL6 MYL6B MYL7 MYL9 NCALD NCS1 NECAB1 NECAB2 NECAB3 NIN NINL NKD1 NKD2 NOX5 NUCB1 NUCB2 OCM OCM2 PDCD6 PEF1 PKD2 PLCD1 PLCD4 PLCG1 PLCH1 PLCH2 PLCZ1 PLS1 PLS3 PPEF1 PPEF2 PPP2R3A PPP2R3B PPP3R1 PPP3R2 PRKCSH PVALB RAB11FIP3 RAB11FIP4 RASEF RASGRP1 RASGRP2 RASGRP3 RASGRP4 RCN1 RCN2 RCN3 RCVRN REPS1 REPS2 RHBDL3 RHOT1 RHOT2 RPTN RYR2 RYR3 S100A1 S100A11 S100A12 S100A16 S100A2 S100A4 S100A5 S100A6 S100A7 S100A7A S100A8 S100A9 S100B S100G S100P S100Z SCGN SDF4 SELENON SLC25A12 SLC25A13 SLC25A23 SLC25A24 SLC25A25 SMOC2 SPARCL1 SPATA21 SPTA1 SPTAN1 SRI SWAP70 TBC1D8B TBC1D9 TBC1D9B TCHH TESC TNNC1 TNNC2 USP32 VSNL1 ZZEF1

Column: 12864_2015_1709_MOESM10_ESM.xlsx-Calcium_Binding_EF_Hand-Unnamed_2
Genes (65): ACTN4 AIF1L ANKEF1 ANXA11 ANXA13 ANXA3 ANXA4 ANXA6 ANXA7 ANXA8 ANXA8L1 ANXA9 CABP5 CACNA1B CACNA1E CALB1 CAPNS1 CETN1 CETN2 CRACR2A CRACR2B CRNN DGKB DGKG DST EFCAB11 EFCAB12 EFCAB13 EFCAB14 EFHC2 EHD1 EHD2 EHD3 EHD4 GNPTAB ITSN2 KCNIP3 LPCAT1 LPCAT2 MICU1 MICU2 MICU3 NCS1 NECAB1 NECAB2 PLCG1 PLCH1 PLCH2 PPEF1 PPP2R3A PPP2R3B RASEF RCN1 RCVRN RHOT1 RYR2 S100A1 S100A2 S100A5 S100A6 S100A7 S100G SLC25A13 TCHH TNNC1

Column: 12864_2015_1709_MOESM10_ESM.xlsx-Endogenous_Ligands-Endogenous_ligands_families_miscellaneous_ligands
Genes (221): ADAM10 ADAM11 ADAM12 ADAM15 ADAM17 ADAM18 ADAM19 ADAM2 ADAM20 ADAM21 ADAM22 ADAM23 ADAM28 ADAM29 ADAM30 ADAM32 ADAM33 ADAM7 ADAM8 ADAM9 ADAMTS1 ADAMTS10 ADAMTS12 ADAMTS13 ADAMTS14 ADAMTS15 ADAMTS16 ADAMTS17 ADAMTS18 ADAMTS19 ADAMTS2 ADAMTS20 ADAMTS3 ADAMTS4 ADAMTS5 ADAMTS6 ADAMTS7 ADAMTS8 ADAMTS9 AGT APLN APP ARF1 BDNF BID CALM1 CALM2 CALM3 CCK CCL1 CCL11 CCL13 CCL14 CCL15 CCL16 CCL17 CCL19 CCL2 CCL20 CCL21 CCL22 CCL23 CCL24 CCL25 CCL26 CCL27 CCL28 CCL3 CCL4 CCL5 CCL7 CCL8 CFLAR CNTN1 COPA CX3CL1 CXCL1 CXCL10 CXCL11 CXCL12 CXCL13 CXCL16 CXCL2 CXCL3 CXCL5 CXCL6 CXCL8 CXCL9 FGF1 FGF10 FGF11 FGF12 FGF13 FGF14 FGF16 FGF17 FGF18 FGF19 FGF2 FGF20 FGF21 FGF22 FGF23 FGF4 FGF5 FGF6 FGF7 FGF8 FGF9 FN1 GDF11 HCRT HEBP1 HTT ICAM1 ICAM2 ICAM5 IGF1 IL11 IL1A IL1B IL1RN INHBA INHBB MMP1 MMP10 MMP11 MMP12 MMP13 MMP14 MMP15 MMP16 MMP17 MMP19 MMP2 MMP21 MMP24 MMP25 MMP27 MMP28 MMP3 MMP7 MMP8 MMP9 MT3 MT4 NCAN NGF NMS NMU NPB NPFF NPPA NPPB NPPC NPS NPVF NPW NPY NRTN NTF3 NTF4 NTS OXT PDCD1 PDCD10 PDCD11 PDCD1LG2 PDCD2 PDCD5 PDCD6 PDCD6IP PDCD7 PDYN PENK PMCH PNOC POMC PTN RAC1 RAC2 RAC3 RB1 RELN RGS2 RSPO1 RSPO2 RSPO3 RSPO4 SELPLG SST TAC1 TAC3 TAC4 TGFB1 TGFB2 TGFB3 THPO VCAM1 VIP VTN VWF WNT1 WNT10A WNT10B WNT11 WNT16 WNT2 WNT2B WNT3 WNT3A WNT4 WNT5A WNT5B WNT6 WNT7A WNT7B WNT8A WNT8B WNT9A WNT9B

Column: 12864_2015_1709_MOESM10_ESM.xlsx-Endogenous_Ligands-Unnamed_2
Genes (56): ADAM17 ADAM2 ADAM33 ADAM9 ADAMTS13 ADAMTS18 AGT APP CCL1 CCL11 CCL13 CCL14 CCL15 CCL16 CCL17 CCL19 CCL20 CCL21 CCL22 CCL23 CCL24 CCL25 CCL26 CCL27 CCL3 CCL8 CFLAR CX3CL1 CXCL13 CXCL2 CXCL3 CXCL5 CXCL6 CXCL8 FGF1 FGF2 HTT IL1A NCAN NGF NPVF NTF4 OXT PDYN PTN RB1 RGS2 RSPO3 RSPO4 TAC3 THPO VWF WNT2 WNT2B WNT9A WNT9B

Column: 12864_2015_1709_MOESM10_ESM.xlsx-Gap_Junction-Gap_Junction_Proteins
Genes (24): GJA1 GJA10 GJA3 GJA4 GJA5 GJA8 GJA9 GJB1 GJB2 GJB3 GJB4 GJB5 GJB6 GJB7 GJC1 GJC2 GJC3 GJD2 GJD3 GJD4 GJE1 PANX1 PANX2 PANX3

Column: 12864_2015_1709_MOESM10_ESM.xlsx-Gap_Junction-Unnamed_3
Genes (13): GJA10 GJA3 GJA4 GJA5 GJA8 GJB1 GJB3 GJB4 GJB5 GJC1 GJC3 GJD2 GJE1

Column: 12864_2015_1709_MOESM10_ESM.xlsx-Homeoboxes-Homeboxes
Genes (234): ADNP ALX1 ALX3 ALX4 ARGFX ARX BARHL1 BARHL2 BARX1 BARX2 BSX CDX1 CDX2 CDX4 CERS2 CERS3 CERS4 CERS5 CERS6 CRX CUX1 CUX2 DBX1 DBX2 DLX1 DLX2 DLX3 DLX4 DLX5 DLX6 DMBX1 DPRX DRGX DUXA DUXB EMX1 EMX2 EN1 EN2 ESX1 EVX1 EVX2 GBX1 GBX2 GSC GSC2 GSX1 GSX2 HDX HESX1 HHEX HLX HMBOX1 HMX1 HMX2 HMX3 HNF1A HNF1B HOMEZ HOPX HOXA1 HOXA10 HOXA11 HOXA13 HOXA2 HOXA3 HOXA4 HOXA5 HOXA6 HOXA7 HOXA9 HOXB1 HOXB13 HOXB2 HOXB3 HOXB4 HOXB5 HOXB6 HOXB7 HOXB8 HOXB9 HOXC10 HOXC11 HOXC12 HOXC13 HOXC4 HOXC5 HOXC6 HOXC8 HOXC9 HOXD1 HOXD10 HOXD11 HOXD12 HOXD13 HOXD3 HOXD4 HOXD8 HOXD9 IRX1 IRX2 IRX3 IRX4 IRX5 IRX6 ISL1 ISL2 ISX LBX1 LBX2 LEUTX LHX1 LHX2 LHX3 LHX4 LHX5 LHX6 LHX8 LHX9 LMX1A LMX1B MEIS1 MEIS2 MEIS3 MEOX1 MEOX2 MIXL1 MKX MNX1 MSX1 MSX2 NANOG NANOGP8 NKX1-1 NKX1-2 NKX2-1 NKX2-2 NKX2-3 NKX2-4 NKX2-5 NKX2-6 NKX2-8 NKX3-1 NKX3-2 NKX6-1 NKX6-2 NKX6-3 NOBOX NOTO ONECUT1 ONECUT2 ONECUT3 OTP OTX1 OTX2 PAX2 PAX3 PAX4 PAX5 PAX6 PAX7 PAX8 PBX1 PBX2 PBX3 PBX4 PDX1 PHOX2A PHOX2B PITX1 PITX2 PITX3 PKNOX1 PKNOX2 POU1F1 POU2F1 POU2F2 POU2F3 POU3F1 POU3F2 POU3F3 POU3F4 POU4F1 POU4F2 POU4F3 POU5F1 POU5F1B POU5F2 POU6F1 POU6F2 PROP1 PROX1 PROX2 PRRX1 PRRX2 RAX RAX2 RHOXF1 RHOXF2 RHOXF2B SATB1 SATB2 SEBOX SHOX SHOX2 SIX1 SIX2 SIX3 SIX4 SIX5 SIX6 TGIF1 TGIF2 TGIF2LX TGIF2LY TLX1 TLX2 TLX3 TPRX1 TPRX2 UNCX VAX1 VAX2 VENTX VSX1 VSX2 ZEB1 ZEB2 ZFHX2 ZFHX3 ZFHX4 ZHX1 ZHX2 ZHX3

Column: 12864_2015_1709_MOESM10_ESM.xlsx-Homeoboxes-Unnamed_2
Genes (65): ALX3 CDX2 CERS2 CERS3 CERS4 CERS5 CERS6 CRX CUX1 CUX2 DRGX DUX4 ESX1 GSC2 GSX1 HDX HHEX HNF1B HOMEZ HOXA2 HOXC10 HOXC11 HOXD12 IRX6 LMX1A LMX1B MEOX2 MNX1 MSX1 NKX1-2 NKX2-2 NKX2-3 NKX2-4 NKX2-8 NKX3-1 NKX3-2 NKX6-1 PAX3 PDX1 PHOX2B PITX1 PITX3 POU2F1 POU2F2 POU3F1 POU3F2 POU3F4 POU4F1 POU4F2 POU4F3 POU5F1 PRDM5 PRRX1 RAX2 SIX1 SIX3 SIX5 SIX6 TLX2 TLX3 VENTX ZEB2 ZFHX2 ZFHX3 ZHX3

Column: 12864_2015_1709_MOESM10_ESM.xlsx-Ion_Channels-Ion_Channels
Genes (207): ANO1 ANO10 ANO2 ANO3 ANO4 ANO5 ANO6 ANO7 ANO8 ANO9 ASIC1 ASIC2 ASIC3 ASIC4 BEST1 BEST2 BEST3 BEST4 CACNA1A CACNA1B CACNA1C CACNA1D CACNA1E CACNA1F CACNA1G CACNA1H CACNA1I CACNA1S CACNA2D1 CACNA2D2 CACNA2D3 CACNA2D4 CACNB1 CACNB2 CACNB3 CACNB4 CACNG1 CACNG2 CACNG3 CACNG4 CACNG5 CACNG6 CACNG7 CACNG8 CLCN1 CLCN2 CLCN3 CLCN4 CLCN5 CLCN6 CLCN7 CLCNKA CLCNKB CLIC1 CLIC2 CLIC3 CLIC4 CLIC5 CLIC6 CNGA1 CNGA2 CNGA3 CNGA4 CNGB1 CNGB3 HCN1 HCN2 HCN3 HCN4 KCNA1 KCNA10 KCNA2 KCNA3 KCNA4 KCNA5 KCNA6 KCNA7 KCNAB1 KCNAB2 KCNAB3 KCNB1 KCNB2 KCNC1 KCNC2 KCNC3 KCNC4 KCND1 KCND2 KCND3 KCNE1 KCNE2 KCNE3 KCNE4 KCNE5 KCNF1 KCNG1 KCNG2 KCNG3 KCNG4 KCNH1 KCNH2 KCNH3 KCNH4 KCNH5 KCNH6 KCNH7 KCNH8 KCNJ1 KCNJ10 KCNJ11 KCNJ12 KCNJ13 KCNJ14 KCNJ15 KCNJ16 KCNJ18 KCNJ2 KCNJ3 KCNJ4 KCNJ5 KCNJ6 KCNJ8 KCNJ9 KCNK1 KCNK10 KCNK12 KCNK13 KCNK15 KCNK16 KCNK17 KCNK18 KCNK2 KCNK3 KCNK4 KCNK5 KCNK6 KCNK7 KCNK9 KCNMA1 KCNMB1 KCNMB2 KCNMB3 KCNMB4 KCNN1 KCNN2 KCNN3 KCNN4 KCNQ1 KCNQ2 KCNQ3 KCNQ4 KCNQ5 KCNS1 KCNS2 KCNS3 KCNT1 KCNT2 KCNU1 KCNV1 KCNV2 MCOLN1 MCOLN2 MCOLN3 NALCN PKD1 PKD2 PKD2L1 PKD2L2 SCN10A SCN11A SCN1A SCN1B SCN2A SCN2B SCN3A SCN3B SCN4A SCN4B SCN5A SCN7A SCN8A SCN9A SCNN1A SCNN1B SCNN1D SCNN1G TRPA1 TRPC1 TRPC3 TRPC4 TRPC5 TRPC6 TRPC7 TRPM1 TRPM2 TRPM3 TRPM4 TRPM5 TRPM6 TRPM7 TRPM8 TRPV1 TRPV2 TRPV3 TRPV4 TRPV5 TRPV6

Column: 12864_2015_1709_MOESM10_ESM.xlsx-Ion_Channels-Unnamed_2
Genes (41): ANO10 ANO4 ANO6 ASIC1 ASIC3 ASIC4 BEST1 BEST2 BEST3 BEST4 CACNA1B CACNA1E CACNB1 CACNB3 CACNG1 CLIC6 HCN1 HCN2 KCNA1 KCNA4 KCNC3 KCNC4 KCNF1 KCNG1 KCNH2 KCNJ6 KCNMA1 KCNQ3 NALCN SCN11A SCN4A SCN5A SCN7A SCNN1A TRPA1 TRPC6 TRPC7 TRPM1 TRPV1 TRPV5 TRPV6

Column: 12864_2015_1709_MOESM10_ESM.xlsx-Mitochondrial-Mitochondrial_respiratory_chain_complex
Genes (131): ACAD9 ATP5F1A ATP5F1B ATP5F1C ATP5F1D ATP5F1E ATP5IF1 ATP5MC1 ATP5MC2 ATP5MC3 ATP5ME ATP5MF ATP5MG ATP5MGL ATP5PB ATP5PD ATP5PF ATP5PO ATPAF1 ATPAF2 BCS1L COA1 COA3 COA4 COA5 COA6 COA7 COX10 COX11 COX14 COX15 COX17 COX18 COX19 COX20 COX4I1 COX4I2 COX5A COX5B COX6A1 COX6A2 COX6B1 COX6B2 COX6C COX7A1 COX7A2 COX7B COX7B2 COX7C COX8A COX8C CYC1 ECSIT MT-ATP6 MT-ATP8 MT-CO1 MT-CO2 MT-CO3 MT-CYB MT-ND1 MT-ND2 MT-ND3 MT-ND4 MT-ND4L MT-ND5 MT-ND6 NDUFA1 NDUFA10 NDUFA11 NDUFA12 NDUFA13 NDUFA2 NDUFA3 NDUFA5 NDUFA6 NDUFA7 NDUFA8 NDUFA9 NDUFAB1 NDUFAF1 NDUFAF2 NDUFAF3 NDUFAF4 NDUFAF5 NDUFAF6 NDUFAF7 NDUFB1 NDUFB10 NDUFB11 NDUFB2 NDUFB3 NDUFB4 NDUFB5 NDUFB6 NDUFB7 NDUFB8 NDUFB9 NDUFC1 NDUFC2 NDUFS1 NDUFS2 NDUFS3 NDUFS4 NDUFS5 NDUFS6 NDUFS7 NDUFS8 NDUFV1 NDUFV2 NDUFV3 NUBPL SCO1 SCO2 SDHA SDHAF1 SDHAF2 SDHB SDHC SDHD SURF1 TMEM126B UQCC1 UQCC2 UQCR10 UQCR11 UQCRB UQCRC1 UQCRC2 UQCRFS1 UQCRH UQCRQ

Column: 12864_2015_1709_MOESM10_ESM.xlsx-Mitochondrial-Unnamed_2
Genes (39): ATP5F1B ATP5MC1 ATP5MGL COA1 COA3 COA4 COA5 COA6 COX14 COX20 COX4I2 COX6A1 COX6B1 COX7A1 COX8A MT-ATP8 MT-CO1 MT-CO2 MT-CO3 MT-CYB MT-ND1 MT-ND2 MT-ND3 MT-ND4L MT-ND5 MT-ND6 NDUFA9 NDUFAF2 NDUFAF3 NDUFAF4 NDUFAF5 NDUFAF6 NDUFAF7 NUBPL SCO1 SCO2 SDHC UQCR11 UQCRB

Column: 12864_2015_1709_MOESM10_ESM.xlsx-Phosphatases-Phosphatases
Genes (255): ACP1 AKAP1 AKAP11 AKAP9 ANKRD28 ANKRD44 ANKRD52 APC ARFGEF3 AURKA AURKB AXIN1 BCL2 BCL2L1 BCL2L2 BRCA1 CASP2 CASP9 CCDC8 CD2BP2 CDC14A CDC14B CDC25A CDC25B CDC25C CDKN3 CENPE CEP192 CHCHD3 CHCHD6 CLCN7 CNST CSMD1 CSRNP2 CSRNP3 CTDNEP1 CTDP1 CTDSP1 CTDSP2 CTDSPL CTDSPL2 DDX31 DLG2 DNAI7 DUSP1 DUSP10 DUSP11 DUSP12 DUSP14 DUSP15 DUSP16 DUSP18 DUSP19 DUSP2 DUSP21 DUSP22 DUSP23 DUSP26 DUSP28 DUSP29 DUSP3 DUSP4 DUSP5 DUSP6 DUSP7 DUSP8 DUSP9 DZIP3 EIF2S2 ELFN1 ELFN2 ELL EPM2A EYA1 EYA2 EYA3 EYA4 FARP1 FER FKBP15 GPATCH2 HYDIN ILKAP KNL1 MARF1 MTM1 MTMR1 MTMR10 MTMR11 MTMR12 MTMR14 MTMR2 MTMR3 MTMR4 MTMR6 MTMR7 MTMR8 MTMR9 PDP1 PDP2 PHLPP1 PHLPP2 PPEF1 PPEF2 PPM1A PPM1B PPM1D PPM1E PPM1F PPM1G PPM1H PPM1J PPM1K PPM1L PPM1M PPM1N PPP1CA PPP1CB PPP1CC PPP1R10 PPP1R11 PPP1R12A PPP1R12B PPP1R12C PPP1R13B PPP1R14A PPP1R14B PPP1R14C PPP1R14D PPP1R15A PPP1R15B PPP1R16A PPP1R16B PPP1R17 PPP1R18 PPP1R1A PPP1R1B PPP1R1C PPP1R2 PPP1R21 PPP1R26 PPP1R27 PPP1R35 PPP1R36 PPP1R37 PPP1R3A PPP1R3B PPP1R3C PPP1R3D PPP1R3E PPP1R3F PPP1R3G PPP1R42 PPP1R7 PPP1R8 PPP1R9A PPP1R9B PPP2CA PPP2CB PPP2R1A PPP2R1B PPP2R2A PPP2R2B PPP2R2C PPP2R2D PPP2R3A PPP2R3B PPP2R3C PPP2R5A PPP2R5B PPP2R5C PPP2R5D PPP2R5E PPP3CA PPP3CB PPP3CC PPP3R1 PPP3R2 PPP4C PPP4R1 PPP4R2 PPP4R4 PPP5C PPP6C PPP6R1 PPP6R2 PPP6R3 PTEN PTK2 PTP4A1 PTP4A2 PTP4A3 PTPA PTPDC1 PTPMT1 PTPN1 PTPN11 PTPN12 PTPN13 PTPN14 PTPN18 PTPN2 PTPN20 PTPN21 PTPN22 PTPN23 PTPN3 PTPN4 PTPN5 PTPN6 PTPN7 PTPN9 PTPRA PTPRB PTPRC PTPRD PTPRE PTPRF PTPRG PTPRH PTPRJ PTPRK PTPRM PTPRN PTPRN2 PTPRO PTPRQ PTPRR PTPRS PTPRT PTPRU PTPRZ1 RNGTT SAXO4 SBF1 SBF2 SH2D4A SH3GLB1 SH3RF2 SSH1 SSH2 SSH3 STYX STYXL1 TIMM50 TNS1 TNS2 TP53BP2 TPTE TPTE2 TRIM42 UBLCP1 URI1 ZCCHC9 ZFYVE16

Column: 12864_2015_1709_MOESM10_ESM.xlsx-Phosphatases-Unnamed_2
Genes (61): AKAP1 ARFGEF3 AURKB CASP2 CNST CSRNP3 CTDNEP1 CTDSPL DUSP1 DUSP3 DUSP8 ELFN1 ELL FKBP15 GPATCH2 MTMR12 MTMR14 MTMR2 PDP1 PHLPP2 PPEF1 PPM1H PPP1CA PPP1R11 PPP1R12A PPP1R12B PPP1R12C PPP1R14A PPP1R14B PPP1R17 PPP1R18 PPP1R26 PPP1R27 PPP1R35 PPP1R36 PPP1R37 PPP1R3A PPP1R3C PPP1R42 PPP2R2B PPP2R3A PPP2R3B PPP2R3C PPP3CB PPP4R4 PPP5C PTP4A2 PTPN1 PTPN11 PTPN2 PTPN22 PTPRB PTPRC PTPRF PTPRG PTPRM PTPRQ SAXO4 SBF2 SH3RF2 URI1

Column: 12864_2015_1709_MOESM10_ESM.xlsx-Protein_Kinases_MAPK-Protein_Kinases_MAPK
Genes (41): MAP2K1 MAP2K2 MAP2K3 MAP2K4 MAP2K5 MAP2K6 MAP2K7 MAP3K1 MAP3K10 MAP3K11 MAP3K12 MAP3K13 MAP3K14 MAP3K15 MAP3K19 MAP3K2 MAP3K3 MAP3K4 MAP3K5 MAP3K6 MAP3K7 MAP3K8 MAP3K9 MAP4K1 MAP4K2 MAP4K3 MAP4K4 MAP4K5 MAPK1 MAPK10 MAPK11 MAPK12 MAPK13 MAPK14 MAPK15 MAPK3 MAPK4 MAPK6 MAPK7 MAPK8 MAPK9

Column: 12864_2015_1709_MOESM10_ESM.xlsx-Protein_Kinases_MAPK-Unnamed_2
Genes (28): MAP2K1 MAP2K2 MAP2K3 MAP2K4 MAP2K5 MAP2K6 MAP2K7 MAP3K1 MAP3K10 MAP3K12 MAP3K19 MAP3K2 MAP3K3 MAP3K4 MAP3K5 MAP3K9 MAP4K2 MAP4K3 MAPK10 MAPK11 MAPK12 MAPK13 MAPK3 MAPK4 MAPK6 MAPK7 MAPK8 MAPK9

Column: 12864_2015_1709_MOESM10_ESM.xlsx-Receptors_neurotrans-Receptors_related_to_major_neurotransmitter_classes
Genes (103): ADRA1A ADRA1B ADRA1D ADRA2A ADRA2B ADRA2C ADRB1 ADRB2 ADRB3 CHRM1 CHRM2 CHRM3 CHRM4 CHRM5 CHRNA1 CHRNA10 CHRNA2 CHRNA3 CHRNA4 CHRNA5 CHRNA6 CHRNA7 CHRNA9 CHRNB1 CHRNB2 CHRNB3 CHRNB4 CHRND CHRNE CHRNG DRD1 DRD2 DRD3 DRD4 DRD5 GABBR1 GABBR2 GABRA1 GABRA2 GABRA3 GABRA4 GABRA5 GABRA6 GABRB1 GABRB2 GABRB3 GABRD GABRE GABRG1 GABRG2 GABRG3 GABRP GABRQ GABRR1 GABRR2 GABRR3 GLRA1 GLRA2 GLRA3 GLRB GRIA1 GRIA2 GRIA3 GRIA4 GRID1 GRID2 GRIK1 GRIK2 GRIK3 GRIK4 GRIK5 GRIN1 GRIN2A GRIN2B GRIN2C GRIN2D GRIN3A GRIN3B GRM1 GRM2 GRM3 GRM4 GRM5 GRM6 GRM7 GRM8 HTR1A HTR1B HTR1D HTR1E HTR1F HTR2A HTR2B HTR2C HTR3A HTR3B HTR3C HTR3D HTR3E HTR4 HTR5A HTR6 HTR7

Column: 12864_2015_1709_MOESM10_ESM.xlsx-Receptors_neurotrans-Unnamed_2
Genes (23): ADRA1A ADRB1 ADRB2 CHRNA1 CHRNB1 CHRNG DRD5 GABBR2 GLRA1 GLRA2 GRIA1 GRIA4 GRIK1 GRIK2 GRIK4 GRIN1 GRIN2A GRIN2B GRIN2C GRIN2D HTR1D HTR2A HTR2C

Column: 12864_2015_1709_MOESM10_ESM.xlsx-Receptors_peptides-Receptors_peptides_neuropeptides
Genes (41): ADCYAP1R1 AVPR1A AVPR1B AVPR2 CCKAR CCKBR CRHR1 CRHR2 EDNRA EDNRB HCRTR1 HCRTR2 KISS1R NPBWR1 NPBWR2 NPFFR1 NPFFR2 NPSR1 NPY1R NPY2R NPY4R NPY5R NTSR1 NTSR2 OXTR PRLHR QRFPR RXFP1 RXFP2 RXFP3 RXFP4 SSTR1 SSTR2 SSTR3 SSTR4 SSTR5 TACR1 TACR2 TACR3 VIPR1 VIPR2

Column: 12864_2015_1709_MOESM10_ESM.xlsx-Receptors_peptides-Unnamed_2
Genes (15): AVPR1A AVPR1B CRHR1 KISS1R NPBWR1 NPBWR2 NPFFR1 NPFFR2 NPSR1 PRLHR QRFPR RXFP1 RXFP2 RXFP3 TACR1

Column: 12864_2015_1709_MOESM10_ESM.xlsx-Receptors_GPCR_orphans-G_protein-coupled_receptors_GPCR_orphans_Class_A_-_C_unclassified
Genes (121): ACKR5 ADGRA1 ADGRA2 ADGRA3 ADGRB1 ADGRB2 ADGRB3 ADGRD1 ADGRD2 ADGRE1 ADGRE2 ADGRE3 ADGRF1 ADGRF3 ADGRF4 ADGRF5 ADGRG1 ADGRG2 ADGRG3 ADGRG4 ADGRG5 ADGRG6 ADGRG7 ADGRL1 ADGRL2 ADGRL3 ADGRL4 ADGRV1 ADIPOR1 ADIPOR2 CELSR1 CELSR2 CELSR3 CMKLR2 GPR101 GPR107 GPR108 GPR119 GPR12 GPR132 GPR135 GPR137 GPR139 GPR141 GPR142 GPR143 GPR146 GPR148 GPR149 GPR15 GPR150 GPR151 GPR152 GPR153 GPR156 GPR157 GPR158 GPR160 GPR161 GPR162 GPR17 GPR171 GPR173 GPR174 GPR176 GPR179 GPR18 GPR183 GPR19 GPR20 GPR21 GPR22 GPR25 GPR26 GPR27 GPR3 GPR31 GPR33 GPR34 GPR35 GPR37 GPR37L1 GPR39 GPR4 GPR45 GPR50 GPR52 GPR55 GPR6 GPR61 GPR62 GPR63 GPR65 GPR68 GPR75 GPR78 GPR82 GPR83 GPR85 GPR87 GPR88 GPRC5A GPRC5B GPRC5C GPRC5D LGR4 LGR5 LGR6 MAS1 MAS1L MRGPRD MRGPRE MRGPRF MRGPRG MRGPRX1 MRGPRX2 MRGPRX3 MRGPRX4 OXGR1 SUCNR1 TPRA1

Column: 12864_2015_1709_MOESM10_ESM.xlsx-Receptors_GPCR_orphans-Unnamed_2
Genes (15): ACKR5 ADGRE1 ADGRL2 CELSR2 CELSR3 GPR143 GPR179 GPR183 GPR83 GPR87 LGR4 MRGPRE MRGPRG SUCNR1 TPRA1

Column: 12864_2015_1709_MOESM10_ESM.xlsx-Receptors_other-Receptors_other_and_receptor-related_proteins
Genes (132): ACKR1 ACKR2 ACKR3 ACKR4 ADIPOR1 ADIPOR2 ADORA1 ADORA2A ADORA2B ADORA3 CALCR CALCRL CASR CCR1 CCR10 CCR2 CCR3 CCR4 CCR5 CCR6 CCR7 CCR8 CCR9 CCRL2 CNR1 CNR2 CX3CR1 CXCR1 CXCR2 CXCR3 CXCR4 CXCR5 CXCR6 EPHA1 EPHA10 EPHA2 EPHA3 EPHA4 EPHA5 EPHA6 EPHA7 EPHA8 EPHB1 EPHB2 EPHB3 EPHB4 EPHB6 FZD1 FZD10 FZD2 FZD3 FZD4 FZD5 FZD6 FZD7 FZD8 FZD9 GPRC6A HRH1 HRH2 HRH3 HRH4 IFNA1 IFNA10 IFNA13 IFNA14 IFNA16 IFNA17 IFNA2 IFNA21 IFNA4 IFNA5 IFNA6 IFNA7 IFNA8 IFNAR1 IFNAR2 IFNB1 IFNG IFNGR1 IFNGR2 IFNK IFNL1 IFNL2 IFNL3 IFNLR1 IFNW1 IL6 ITPR1 ITPR2 ITPR3 LPAR1 LPAR2 LPAR3 LPAR4 LPAR5 LPAR6 OPRD1 OPRK1 OPRL1 OPRM1 P2RX1 P2RX2 P2RX3 P2RX4 P2RX5 P2RX6 P2RX7 PITPNM3 PTGDR PTGDR2 PTGER1 PTGER2 PTGER3 PTGER4 PTGFR PTGIR RXFP1 RXFP2 RXFP3 RXFP4 RYR1 RYR2 RYR3 S1PR1 S1PR2 S1PR3 S1PR4 S1PR5 SMO TBXA2R XCR1

Column: 12864_2015_1709_MOESM10_ESM.xlsx-Receptors_other-Unnamed_2
Genes (43): CCR10 CCR2 CCR3 CCR5 CCR6 CCR9 CNR1 CXCR2 CXCR3 CXCR5 EPHA2 EPHA4 EPHA8 EPHB1 EPHB3 EPHB4 FZD5 IFNAR1 IFNAR2 IFNB1 IFNGR1 IFNGR2 IFNL1 IFNL2 IFNL3 IFNLR1 IL6 LPAR2 LPAR3 LPAR4 LPAR6 P2RX2 P2RX6 PTGDR2 RXFP1 RXFP2 RXFP3 RYR2 S1PR2 S1PR3 S1PR4 S1PR5 SMO

Column: 12864_2015_1709_MOESM10_ESM.xlsx-Solute_Carriers-Solute_carriers_transporters
Genes (387): FLVCR1 FLVCR2 MTCH1 MTCH2 RHAG RHBG RHCG SLC10A1 SLC10A2 SLC10A3 SLC10A4 SLC10A5 SLC10A6 SLC10A7 SLC11A1 SLC11A2 SLC12A1 SLC12A2 SLC12A3 SLC12A4 SLC12A5 SLC12A6 SLC12A7 SLC12A8 SLC12A9 SLC13A1 SLC13A2 SLC13A3 SLC13A4 SLC13A5 SLC14A1 SLC14A2 SLC15A1 SLC15A2 SLC15A3 SLC15A4 SLC15A5 SLC16A1 SLC16A10 SLC16A11 SLC16A12 SLC16A13 SLC16A14 SLC16A2 SLC16A3 SLC16A4 SLC16A5 SLC16A6 SLC16A7 SLC16A8 SLC16A9 SLC17A1 SLC17A2 SLC17A3 SLC17A4 SLC17A5 SLC17A6 SLC17A7 SLC17A8 SLC17A9 SLC18A1 SLC18A2 SLC18A3 SLC18B1 SLC19A1 SLC19A2 SLC19A3 SLC1A1 SLC1A2 SLC1A3 SLC1A4 SLC1A5 SLC1A6 SLC1A7 SLC20A1 SLC20A2 SLC22A1 SLC22A10 SLC22A11 SLC22A12 SLC22A13 SLC22A14 SLC22A15 SLC22A16 SLC22A17 SLC22A2 SLC22A23 SLC22A24 SLC22A25 SLC22A3 SLC22A31 SLC22A4 SLC22A5 SLC22A6 SLC22A7 SLC22A8 SLC22A9 SLC23A1 SLC23A2 SLC23A3 SLC24A1 SLC24A2 SLC24A3 SLC24A4 SLC24A5 SLC25A1 SLC25A10 SLC25A11 SLC25A12 SLC25A13 SLC25A14 SLC25A15 SLC25A16 SLC25A17 SLC25A18 SLC25A19 SLC25A2 SLC25A20 SLC25A21 SLC25A22 SLC25A23 SLC25A24 SLC25A25 SLC25A26 SLC25A27 SLC25A28 SLC25A29 SLC25A3 SLC25A30 SLC25A31 SLC25A32 SLC25A33 SLC25A34 SLC25A35 SLC25A36 SLC25A37 SLC25A38 SLC25A39 SLC25A4 SLC25A40 SLC25A41 SLC25A42 SLC25A43 SLC25A44 SLC25A45 SLC25A46 SLC25A47 SLC25A48 SLC25A5 SLC25A51 SLC25A52 SLC25A53 SLC25A6 SLC26A1 SLC26A11 SLC26A2 SLC26A3 SLC26A4 SLC26A5 SLC26A6 SLC26A7 SLC26A8 SLC26A9 SLC27A1 SLC27A2 SLC27A3 SLC27A4 SLC27A5 SLC27A6 SLC28A1 SLC28A2 SLC28A3 SLC29A1 SLC29A2 SLC29A3 SLC29A4 SLC2A1 SLC2A10 SLC2A11 SLC2A12 SLC2A13 SLC2A14 SLC2A2 SLC2A3 SLC2A4 SLC2A5 SLC2A6 SLC2A7 SLC2A8 SLC2A9 SLC30A1 SLC30A10 SLC30A2 SLC30A3 SLC30A4 SLC30A5 SLC30A6 SLC30A7 SLC30A8 SLC30A9 SLC31A1 SLC31A2 SLC32A1 SLC33A1 SLC34A1 SLC34A2 SLC34A3 SLC35A1 SLC35A2 SLC35A3 SLC35A4 SLC35A5 SLC35B1 SLC35B2 SLC35B3 SLC35B4 SLC35C1 SLC35D1 SLC35D2 SLC35D3 SLC35E1 SLC35E2B SLC35E3 SLC35E4 SLC35F1 SLC35F2 SLC35F3 SLC35F4 SLC35F5 SLC35G1 SLC35G2 SLC35G3 SLC35G4 SLC35G5 SLC35G6 SLC35H1 SLC36A1 SLC36A2 SLC36A3 SLC36A4 SLC37A1 SLC37A2 SLC37A3 SLC37A4 SLC38A1 SLC38A10 SLC38A11 SLC38A2 SLC38A3 SLC38A4 SLC38A5 SLC38A6 SLC38A7 SLC38A8 SLC38A9 SLC39A1 SLC39A10 SLC39A11 SLC39A12 SLC39A13 SLC39A14 SLC39A2 SLC39A3 SLC39A4 SLC39A5 SLC39A6 SLC39A7 SLC39A8 SLC39A9 SLC3A1 SLC3A2 SLC40A1 SLC41A1 SLC41A2 SLC41A3 SLC43A1 SLC43A2 SLC43A3 SLC44A1 SLC44A2 SLC44A3 SLC44A4 SLC44A5 SLC45A1 SLC45A2 SLC45A3 SLC45A4 SLC46A1 SLC46A2 SLC46A3 SLC47A1 SLC47A2 SLC48A1 SLC49A3 SLC49A4 SLC4A1 SLC4A10 SLC4A11 SLC4A2 SLC4A3 SLC4A4 SLC4A5 SLC4A7 SLC4A8 SLC4A9 SLC50A1 SLC51A SLC51B SLC52A1 SLC52A2 SLC52A3 SLC5A1 SLC5A10 SLC5A11 SLC5A12 SLC5A2 SLC5A3 SLC5A4 SLC5A5 SLC5A6 SLC5A7 SLC5A8 SLC5A9 SLC67A1 SLC6A1 SLC6A11 SLC6A12 SLC6A13 SLC6A14 SLC6A15 SLC6A16 SLC6A17 SLC6A18 SLC6A19 SLC6A2 SLC6A20 SLC6A3 SLC6A4 SLC6A5 SLC6A6 SLC6A7 SLC6A8 SLC6A9 SLC7A1 SLC7A10 SLC7A11 SLC7A13 SLC7A14 SLC7A2 SLC7A3 SLC7A4 SLC7A5 SLC7A6 SLC7A7 SLC7A8 SLC7A9 SLC8A1 SLC8A2 SLC8A3 SLC8B1 SLC9A1 SLC9A2 SLC9A3 SLC9A4 SLC9A5 SLC9A6 SLC9A7 SLC9A8 SLC9A9 SLC9B1 SLC9B2 SLC9C1 SLC9C2 SLCO1A2 SLCO1B1 SLCO1B3 SLCO1C1 SLCO2A1 SLCO2B1 SLCO3A1 SLCO4A1 SLCO4C1 SLCO5A1 SLCO6A1 UCP1 UCP2 UCP3

Column: 12864_2015_1709_MOESM10_ESM.xlsx-Solute_Carriers-Unnamed_2
Genes (102): FLVCR1 FLVCR2 NET1 RHCG SLC10A7 SLC11A2 SLC14A1 SLC16A9 SLC17A1 SLC17A5 SLC17A8 SLC17A9 SLC18A2 SLC18B1 SLC19A2 SLC20A1 SLC22A13 SLC22A14 SLC22A23 SLC22A5 SLC23A1 SLC23A2 SLC25A1 SLC25A10 SLC25A11 SLC25A13 SLC25A19 SLC25A20 SLC25A29 SLC25A3 SLC25A47 SLC25A5 SLC25A51 SLC25A52 SLC25A53 SLC25A6 SLC26A4 SLC26A5 SLC27A2 SLC29A1 SLC2A14 SLC2A2 SLC2A3 SLC2A4 SLC2A5 SLC30A1 SLC30A2 SLC30A3 SLC30A4 SLC30A9 SLC31A1 SLC31A2 SLC32A1 SLC35A2 SLC35B3 SLC35D3 SLC35F1 SLC35F4 SLC35G1 SLC35G2 SLC39A1 SLC39A11 SLC39A4 SLC39A7 SLC3A2 SLC40A1 SLC43A1 SLC44A1 SLC44A4 SLC45A1 SLC45A2 SLC46A2 SLC4A5 SLC4A7 SLC50A1 SLC52A1 SLC52A2 SLC52A3 SLC5A1 SLC5A2 SLC6A3 SLC7A2 SLC7A7 SLC7A9 SLC8A1 SLC8B1 SLC9A2 SLC9A3 SLC9B1 SLC9B2 SLC9C1 SLC9C2 SLCO1A2 SLCO1B1 SLCO1B3 SLCO1C1 SLCO2B1 SLCO3A1 SLCO4A1 SLCO5A1 UCP1 UCP2
